Source: Rummagene, which extracts columns of genes from supplementary tables. Genes are given as human symbols even where the study used another organism, and not in the table's order.

Genes (351): A1BG, A2M, ABRACL, ACLY, ACO1, ACTB, ACTR1B, ADA, ADSL, AHCY, AIF1, AK1, AKR1B1, ALDH2, ALDH9A1, ANP32B, ANXA8, AP2A2, AP2B1, AP2M1, APOA1, APOA2, APOA4, APOC3, APOD, APOE, APOH, APRT, ARF4, ARHGDIA, ARPC1B, ARPC2, ARPC3, ARPC4, ARPC5, ASRGL1, ATG3, ATOX1, ATP5F1B, ATP6V1H, AZGP1, B2M, BLVRB, C3, C4A, C9, CACYBP, CAND1, CAP1, CAPG, CAPN1, CAPN2, CAPZA1, CAPZA2, CAPZB, CAST, CCT2, CCT3, CCT4, CCT6A, CCT7, CCT8, CD14, CD63, CD9, CDC37, CDC42, CFL1, CHI3L1, CKB, CLEC3B, CLIC1, CLIC4, CLTC, CLU, CNDP2, CNN2, COL1A1, COL1A2, COL3A1, COPB1, COPB2, CORO7, COTL1, CPNE6, CRABP1, CRYZ, CSRP1, CST3, CTSB, CTSC, CTSD, CTSH, CTSK, CTSS, CTSZ, CUTA, CYBB, CYRIB, DARS1, DBI, DBNL, DCN, DNM2, DNPEP, DPYSL2, EEF1B2, EEF1D, EEF1G, EHD1, EIF4A1, EIF4H, EIF5A, ENO1, ESD, F2, FABP4, FABP5, FASN, FAU, FBP1, FETUB, FGA, FGB, FGG, FN1, FOLR1, GALK1, GALM, GART, GC, GK, GMFB, GMFG, GNPDA1, GNS, GOT1, GPI, GPX1, GSN, GSTP1, GYS1, H1-2, H2BC12, HBB, HDGF, HEBP1, HNMT, HP, HPRT1, HPX, HRG, IFI30, IL1RN, ITIH1, ITIH4, KNG1, LAMP1, LAP3, LASP1, LDHA, LDHB, LGALS1, LHPP, LTA4H, LTF, LYPLA1, MAP4, MAPRE1, MARCKSL1, MDH1, MDH2, MIF, MINDY1, MMP9, MSN, MSRA, MTAP, MTPN, MVP, MYH10, MYL6, NACA, NAP1L1, NARS1, NCF1, NCF2, NDRG1, NME2, NUCKS1, NUTF2, OLA1, OSTF1, PARK7, PCBP1, PCMT1, PDIA4, PDXK, PFDN5, PFKL, PFN1, PGAM1, PGK1, PGLS, PGM1, PHGDH, PLG, PLS1, PLS3, PPIB, PPP2R1A, PRDX1, PRDX2, PRDX5, PRELP, PRKAR1A, PRKAR2A, PRPS1, PSAP, PSMA1, PSMA2, PSMA3, PSMA4, PSMA5, PSMA6, PSMA7, PSMB1, PSMB10, PSMB2, PSMB3, PSMB4, PSMB5, PSMB6, PSMB9, PSMC4, PSMC6, PSMD11, PSMD12, PSMD13, PSMD3, PSMD5, PSMD8, PSME1, PSME2, PTBP1, PTER, PTGES3, PTGR2, PTMA, PTMS, PTPA, QDPR, RAC1, RAC2, RACK1, RBP1, RENBP, RIDA, RPL10A, RPL11, RPL12, RPL13, RPL14, RPL15, RPL18, RPL23, RPL23A, RPL24, RPL27, RPL27A, RPL30, RPL31, RPL35, RPL4, RPL6, RPL7, RPL7A, RPL8, RPLP0, RPLP2, RPS10, RPS12, RPS15A, RPS16, RPS18, RPS19, RPS2, RPS20, RPS21, RPS23, RPS25, RPS27, RPS28, RPS3, RPS3A, RPS4X, RPS5, RPS6, RPS7, RPS8, RPS9, S100A8, S100A9, SAMHD1, SCIN, SCN2A, SERPINB1, SERPINH1, SH3BGRL, SH3BGRL3, SMS, SND1, SNX2, SNX5, SOD1, STIP1, SUMO3, TAGLN2, TALDO1, TARS1, TARS3, TGM2, TNFAIP8, TPI1, TPM2, TPM3, TPMT, TPT1, TUBB, TUBB6, TXN, TXNRD1, UBE2L3, UBE2N, UCHL3, UGP2, VASP, VDAC2, VPS29, VPS35, WARS1, WDFY1, WDR1, XDH, XPNPEP1, YWHAB, YWHAE, YWHAG, YWHAH, YWHAQ, YWHAZ
Column: 10.1074_M115.055640_mcp.M115.055640-6.xlsx-NF_Bovine-Unnamed_3
Caption: Supplemental Data

Paper: PMC4974336
